Gene lists read by software from the paper's tables and supplementary files (Rummagene). Names were converted to human gene symbols, whatever the organism studied; row order is not kept.

Genes (5): TNF, CD14, CD8A, CD4, IL6
Column: antioxidants-13-01390.nxml-Table_2-Antigen

Paper: PMC11590982
